Paper: PMC8317161
Source: Rummagene, which extracts columns of genes from supplementary tables. Genes are given as human symbols even where the study used another organism, and not in the table's order.

Column: Supplementary_Data2.xlsx-Table_S5-Table_S5_Predicted_targeted_genes_of_miR-638_by_an_online_software_Targetscan_V2_0; Supplementary_Data6.xlsx-Table_S5-Table_SV_Predicted_targeted_genes_of_miR-638_by_an_online_software_Targetscan_V2_0
Caption: in lung cancer compared with normal tissue (cut-off criteria: P<0.05 and |logFC|≥1.2; Fig. 1A; **Table SI**)  Supporting Data
Genes (1803): POLA2 CD3D SLC36A2 NRIP3 POLQ KAT7 GJA9 BNC2 DCTN5 RAB11FIP4 C8orf82 POTEM KDELR1 GOSR1 EIF4EBP2 DDX31 ADSS1 PEX6 VPS26C SMOC1 SNCB FLOT1 GPI C11orf58 GTF3C5 RAB6B SERINC4 DUSP28 LIF EPHX3 WNT9A MRPL3 LRRC27 UBE2H CIDEB ADAM12 VPS36 ZNF875 KRT71 HEATR6 SMC3 CAVIN1 DDIT4L FGF14 PTPRT PRDM15 TRARG1 ZNF780A NKX2-5 SYT7 RGS7BP ZNF146 RGCC SPOUT1 BTN3A2 RRAGD MACF1 ANGPT4 SOX13 MARCKS SLC25A22 PCBD2 SUDS3 DIO2 RRP8 DCAF7 CELF2 DMBX1 NIBAN1 RAD54L2 AGPAT4 LCN10 PDCD1LG2 HES2 PDE12 HIPK2 HSPA14 RWDD1 TCF3 CDH17 DGCR2 MMP15 SLIT3 SP8 KCNN3 SORCS1 HSP90B1 INAFM1 GRSF1 ACOT2 DPY19L4 TIMM29 PPEF1 ABCC12 STIM1 KLF6 CDC73 SPECC1L TOMM20 C1S STAC CHRFAM7A CBS ASF1B CPNE2 UBE2L3 HMGCS2 KLHL8 ELOC WDR33 ZNF26 GNPNAT1 ABCG8 HAPSTR1 SCRT2 ADGRF5 ARNT2 BDP1 TSPAN9 TENT5C DUSP3 PDE4DIP HPS4 TRPV3 TBK1 ABHD12 CYP4V2 NEDD8 GLYCTK PAX8 NXF1 MC2R WDR77 COL5A3 CELA3B PPARA NLRP9 LARGE1 DLGAP2 SLC25A23 BSND TPGS1 HP1BP3 NSUN4 MGAT4C CLEC12B TMEM184A NIPBL E2F2 IST1 DCTN4 TTC17 FBXO48 THOC5 SAXO6 DNAJC5G SMG9 FABP7 RAB32 ZNF439 NAA38 C1orf226 RALGAPA2 FRK CDC42EP2 SFXN3 VANGL1 WEE2 TMEM182 NEU3 USP47 TRAF3 ARHGEF1 CYP11B1 CNTNAP2 P2RX6 YY1 USP32 FANK1 DDIAS ZNF501 CCNF ECHDC1 FOXC2 NUDT21 LRRC32 ELF2 CDCA8 KRT78 USP29 ZNF226 PSAPL1 PUS10 CASP14 KLF7 TUBB6 SPRING1 OLIG1 ZNF526 DNAH17 ECHDC2 SLC25A37 USP13 CLSTN2 SMAGP MAT2B WNT8B SLC6A11 ZDHHC3 SRD5A1 MMP1 SHTN1 PLVAP DIAPH2 PTCHD1 ZNF432 RAB13 TCHP GAP43 ARTN PBRM1 MAGI1 SNRPB2 NUP37 STARD10 ZNF215 WDR43 ZC3H15 C2orf72 CBX7 IGF2BP1 SENP1 MYF6 KLF8 RPL24 PLD1 TAF1D ACVRL1 REPIN1 TMEM239 AGER FTO MYOM3 ZNF814 EMP1 TRMT5 TIMM50 ICOSLG SLC39A2 ZNF618 ACTR3 EHD3 RAB22A CYSLTR2 PLGRKT SIGLEC6 FSTL1 XKR8 MRPL11 WNT10B RFFL GXYLT1 KSR2 NAGK GAS7 ZNF695 CD4 LNPK EMC10 AASS TSLIG2 DNAJC30 PCDH18 RDH12 ACRV1 FZD8 TMEM231 PGPEP1 PSMG4 HEY2 OTUD7B GEMIN7 SNX27 DOK1 CCDC85C RAB36 CACNA1I C21orf58 PGAP6 GLI4 SGCD ATP11A KRTAP17-1 DRC4 SLC44A1 SLX9 SLC45A4 GPR6 QNG1 AGFG1 PLAGL2 H2BC5 BBIP1 UNC119 NPTX1 AGO1 ZFP91 AGO3 CPLX2 POTEG CDK18 ZNF786 SYT17 DAZAP1 S100A7A CDK12 CAMK1D RFNG HPCAL1 OGFRL1 MRPS18B MTG1 MXRA7 FBXO45 RAB44 SULT2A1 TMOD2 TNS4 ZNF518B PRDM2 ZNF74 SPACA7 TMEM216 C1QTNF1 PDLIM5 SLC2A5 MAN1A2 CEACAM7 KLF13 ODAD3 CNTNAP3B KCTD16 ANKRD26 RIMKLB GPR155 DDX52 ZNF140 KIF1B CENPA IL17RA ARSD DDX21 MXD4 LRR1 WBP1L NUDCD2 SEC14L1 GALNT12 SLFN5 AP1B1 TRIOBP CAB39L FEV SIKE1 ILDR2 GLG1 PLXNA1 KLHL18 RCN1 PYGO1 FAM110C ZBTB40 GPR137C FAM234A CHCHD7 GRWD1 DPH1 LRRC2 FNBP1 ERCC8 OPA3 GARNL3 LZTR1 NEURL1 RPL10A GABRR2 STAMBPL1 UBE2Z LIMD1 JAM3 HOXC8 NPAS4 RPL27A EZR ZCWPW2 BPTF THAP1 MOCS1 MLEC HSD17B12 SEC22A TGOLN2 TSPAN11 SIN3B OR4A5 IFTAP CELA3A LRRC3C NLRP13 C2orf68 SLC24A2 CDKN2B STRN MEF2C MYO19 ITGB1BP1 TIMM8B MED7 SEMA7A DLG2 KLHDC8A DLGAP3 FLRT2 MGLL SRL KCNC3 ZDHHC5 TSPAN1 PARVB MPV17L TNK1 ZFP82 DSN1 ZNF266 ZFP62 TRPM6 ITGAL LIMK1 SEC31B MESP1 CCNY CRAMP1 ADH5 BAP1 EIF5A2 ZNF862 DICER1 XKR7 GHR CTNNA2 ZDHHC9 AQP7 CRTC3 MFGE8 RPS15A CHST14 UBE2S PRKCB RBM23 SP7 RFC2 NDUFS1 TBC1D14 PBXIP1 KCNA7 ARHGEF11 EDN3 SELENOI TTC28 LCE5A TP53INP2 EVPL LDLRAD1 CCS BLOC1S4 MRPS15 MYLIP RENBP SLC46A3 BTBD7 RDH8 TCEAL4 CD47 MRPL19 DENND2C CCNJ MLKL NRG2 DPYSL5 SMARCE1 ZBED3 CHRM3 RASSF2 HOOK3 DBH PNMA8B DNTTIP2 GLRX2 RIMS3 ANAPC16 ABCF1 CRTC1 IRGQ ADCY6 GRAP C1QTNF2 POLL GAD2 TCERG1L EFCAB10 POLR3K FYCO1 ONECUT2 TIPE3 ANKMY1 EMILIN2 RERGL LCE1A MZF1 ATN1 SETD3 MRPL30 C10orf105 VAV3 ZNF264 F2RL3 BOK LMOD2 UPK1A IL20RA NDOR1 CDK2 F8 ZNF562 SNX33 STEAP2 MAVS EIF3M GABRG2 ADGRL3 ULBP3 MAP7D2 ABCG2 METTL24 BLVRA NAPG TMEM120B ZNF670 CLCC1 CLASP2 NPY4R BMPR1A MANBAL TMEM139 HSPA6 DFFA CD248 PPME1 CCNB1IP1 GLUL SYNCRIP NCR3LG1 DRAXIN P2RX5 EPN3 RPS6KA1 SHC3 CCT4 HMGN3 MKRN1 GABRB3 ELP5 TRAK2 IRAK3 NFAM1 TXLNA EIF4E3 PCBD1 ALDH1L2 LPCAT2 CNNM4 NLRP1 CNTNAP3 TMBIM4 FARSB HS3ST4 ERBB4 PGCKA1 FZD7 SRSF1 F13A1 LARS2 C22orf39 NOL3 LMOD1 USP9X B3GAT1 TFDP2 EMILIN3 PHKA2 ZNF780B ULBP1 CSRNP2 MPIG6B EXOC6B PPM1F THAP7 COL23A1 NOL4L FOSL2 KPTN CD6 CDRT4 SAR1B DACT1 AP3D1 CPB1 SRXN1 PARM1 RAN ST3GAL1 RTN2 DCX FIG4 TUBB1 CACNA1C SLC35A3 MIER3 ZRANB3 CCL4L2 FAM241A MMP25 MED14 PEPD TPRX1 FAM168A ALG14 TMEM98 TNFSF14 BAMBI TFEC GINS4 HIF3A ITIH6 RPP14 ZBTB21 RGS17 HTATIP2 NKD1 GRIN2A KCNAB2 LAMTOR3 PKIA LRRC40 KDSR CPLANE2 AMOTL1 HSD11B2 FAM221B MEGF11 SNX1 RBM28 TPGS2 CORO2B GFRA1 SELENOT MICOS10 PER2 POLR1A UBAC2 LIMCH1 FBXO41 APLNR ACSBG1 TYRO3 FGD4 TNFRSF8 WNK4 TGM2 TFAP2B GALNT10 OGN ASGR2 NF2 BCAS3 CNPPD1 WTIP MED29 TAOK1 GZF1 FBXL16 DCTN6 SP1 CRCP C5orf15 TSPYL4 TOX4 RHOT2 CTH ZNF189 CAPN10 VASH1 RASGEF1B PAG1 SLCO5A1 LAMTOR4 WDR75 FRRS1L IL16 PHF14 FXYD6 SLC7A14 TRUB2 SORBS1 PNPLA5 ASPSCR1 SLC36A4 RFTN2 DYNC1I2 CALM3 NR1I2 XIRP1 FRMD4A RPGR KLHL25 AHCY HMGA1 LDLR OTUD7A TEDC1 ABLIM2 NCAN SLA2 KCNK6 TSC22D2 SNRNP27 ERI2 CELF3 MYLK SNX22 SEMA6D C6orf136 NOVA1 ZNF554 PDF USP6NL SFTPC IKBKE ETS1 ZBTB33 NDRG1 PHACTR2 SDAD1 SMYD5 ENHO CHD5 TTI1 CACNA2D4 BIVM CERCAM SLC5A7 MAMLD1 APH1A GPAT4 SHISA7 IFT46 ATXN1L AKNA TNFRSF13C SCD5 PGAP1 PAQR9 NDUFA7 CYP11B2 GJC1 SERPINA6 FPR3 MGRN1 IL23R CTF1 DDX18 ZNF10 NALF2 DEDD2 HLA-DMA LYNX1 CHRNA2 SPRED3 TRPM2 PCGF2 MTX3 MRRF LCE3C TMEM150C UBE2D3 NUP155 INSYN2B LAMTOR1 TAS1R3 REL FRZB PLD6 TENT5B PEAK1 KLHL22 IFNG JPH2 GAMT ARIH2 LCMT2 PIK3C3 RAET1E DNAL1 WDR70 C18orf21 SLC35E3 GSKIP CLIP2 AQP1 EPHX2 TTPAL REEP6 TCP11L2 DACT3 PEX26 KPNA6 CDR2L ANTXR2 TRIML1 DCUN1D5 TOMM40 FOXD2 ANKRD23 SAA1 HLA-DPA1 ISY1 CNOT8 RNASEH2C FZD1 PGAP4 PITPNA RBM38 LY6E DNAJC9 KRT14 DBF4 TSC22D1 CSF1R MECP2 NUP188 MTHFR CATSPER2 ADGRE1 PRR18 HIF1AN CCDC92 CASKIN2 SNAP23 ZNF488 VPS39 KBTBD4 ILDR1 SEPTIN4 CHST9 PHC3 ZBTB20 DLK1 XAF1 BCAS1 FECH PEG10 GLDN ADD1 HSPA13 BICD1 KCNJ6 LONRF2 CCDC144A ANG PTGIR POTED SLC44A2 KDM1A SLC20A2 CRISPLD2 CELF5 NUP205 SGSM1 UMPS RNMT TMEM44 CYREN CFL1 MAU2 POMGNT1 CNKSR3 TTC13 SLC9A8 KLK15 MT1A THNSL2 ISCA2 POLR2C HTR1A CCND1 KRT74 C17orf107 HTR6 HMX1 FITM2 NKIRAS2 INSR PLEKHO2 SLC22A1 FGF23 TRAF5 RPAP2 ETNK2 UTP14C PYCARD NLRC5 CDON SH2D2A CNBP MRPS11 FOXE3 KDM4C MRPS2 SHPRH COMMD9 COQ4 GPSM3 PEX2 ZBTB4 CELSR3 DNAJB4 ACOX1 IL22RA2 COL13A1 ALS2 UBR2 GPR83 HCAR1 LAMC1 RAP1GAP2 TAF1L SOCS7 PEA15 ROCK2 WFDC13 TRANK1 PLA2G2F DDR2 ARHGEF18 ATP1A2 TVP23C-CDRT4 C1QL3 CYFIP2 SERPINF2 TRIM68 P2RY2 HNRNPA0 GOLGA7 RPS24 ABL2 CSRNP3 SLC35F1 SZRD1 CBLN3 SZT2 HOXB13 ZNF132 RAB11FIP5 GPR82 PIP5K1A BRPF3 ZNF232 DUSP10 FOXD3 MYPN CAPS PSMD14 CES2 RBFA OVOL1 FKRP BAIAP2 NKX6-2 MAP1LC3B POU2F3 PHKG1 IKZF3 CYTIP PRKD2 GPR157 TP53I11 GALT UBXN10 CZIB CD200 LIMK2 LUC7L3 RNF126 CCL4L1 IQSEC1 PAK2 FADS1 WDR53 GRIK5 SRPX2 CHRNB4 PIK3R5 UBE2G1 MX2 CYP2U1 NPTXR SKP1 SP2 NUTM2A CPN2 BRIP1 FAM227A ACSL5 OSGIN1 HOXA9 SCN2A ASAP3 POLR1B SHISA9 PAK1IP1 ATXN1 HOMER1 HPCAL4 VCAN IL17REL PYCR3 C1orf35 SERPING1 ART4 TCEANC TNFRSF1B SRM FANCC NOG RNF182 TRIM67 CD83 TAP2 NUP214 GPR107 TOM1 PRKAB2 CLXN TRIM21 TCIRG1 CCDC30 F11R CLCN4 GRM5 ARHGAP26 SNAP47 TP53BP2 MEAF6 MISP EBPL STON2 SURF6 ZNF280D KIAA1549L SOD2 RAB3B GSTA4 LILRA2 KCNJ1 METTL21A WDR36 GTPBP8 GATA2 DCAF4L2 FCGR2B KCNMB4 CCNG2 DTX3L CLDN10 CD2BP2 FGD6 WDR88 HSPBAP1 DHX35 ACKR2 PLCXD2 MRGPRF COL9A2 GIPC3 SNAP25 PDAP1 MOGAT2 TINAGL1 SGSM2 PDGFB AP1S3 HNRNPA3 PPIE CMKLR1 ARHGAP20 ACO1 CHAC1 TRA2B RAB21 SLC8A1 PAX1 SLC41A1 RNF115 HIP1 EPHA7 CADM1 POFUT3 MID1 PATE1 FHL5 ZZZ3 SRRD CNPY4 RASA4 ABAT MSX2 NLRP10 RASSF5 GPBP1 ERC1 GIMAP5 CABLES2 ETV6 PDE7B RNF212B MMP16 COL27A1 ANKLE2 SEPHS1 TSC1 FOXK2 EBLN2 PYCR1 NME6 NQO2 IFNE MED28 RNGTT BCL2L13 PNPLA3 PGK1 GPRASP1 CLIC5 NFIC ZBTB7A SLC12A4 GPR37L1 SACK1F NR2C2 CACNA1A CYTH1 DHX33 CELF1 B3GNT9 TMEM80 MACC1 MSH3 JAKMIP2 CHST11 SYNDIG1 PNPLA4 HIC2 TEKT1 PPP1R16B TSHZ3 FNDC10 NEBL EXOC7 SPEG CCL17 LETMD1 HNRNPR POFUT4 PTBP2 SCN8A ERLIN2 C22orf23 HSPA5 KCTD17 PTGFRN TAF9B CNNM3 SYT2 GOSR2 SLC16A3 PRR29 UTRN ITGA11 SIAH3 ZMPSTE24 UQCC1 H2AC12 ENTPD7 BKGD NEK5 ZNF180 EHMT2 ZFP1 ZNF652 ASH1L KCNJ12 HTT TKFC DENND5B PRRG2 KCNV1 UVRAG MEX3B SLC16A2 DCUN1D1 CALHM5 EYA4 RASL12 MFSD12 NEK9 ADAM28 TUBB KIAA0930 STK35 CNTN2 PRDM6 COG8 CEP85 MPP2 RNF175 TTL PLGLB2 HLF PLEKHM1 POLR1D TIFAB THPO HEATR3 CACNA1E PADI4 BRCC3 GRM1 H4C15 ZNF8 ST8SIA3 BABAM1 MAB21L3 SRR CHRNA7 MBOAT2 TCF23 FAM171B P4HA2 DDB1 AMD1 PCSK9 NSFL1C ARL5B SLX4IP PAPPA2 NCAPG2 RTN4RL2 SLC38A9 NNT SORD DEF6 CYP19A1 KMO INO80 CLIP3 ZNF148 IWS1 ABHD17A MYDGF DUSP9 GNE AIP MTCL3 CRTAP FASTKD4 CAPZB MCRIP1 SLC25A32 KNOP1 SDHAF2 PPP1R15B KRTAP13-4 POLR3B GRIA1 DGKH PRDM16 KIF20B GLCE F10 ZFP14 TRDMT1 STC2 MTMR9 NXN ZNF787 MAPDA GPX1 ERCC6L WDR59 TAF8 FAM222A BUB3 SYT13 LMO4 PRRT2 FAM184B AP5S1 WDR47 PIM1 PAQR3 FAM199X RNF152 EHF CIBAR1 OXA1L PRKCA NCAM1 STX3 AQP5 SOX2 ZNF154 RNASE2 HTR2C XKR4 DUX4 ABCA6 JADE2 SHISA6 GATAD2B BRCA1 ELAVL1 CXCL9 OSBP ZMIZ2 ABCG4 ZNHIT6 REST ZNF185 PCLAF RNF4 SCUBE2 MTAP ZNRF1 ONECUT3 IL2RB RGMA INTU INTS9 FRMPD4 SFT2D3 SMC1A ABCB11 CCDC69 STARD8 ZNF785 CCDC22 SAMD9L TEK ZNF324B GTF3C2 ATMIN DNAJC10 CMSS1 AK7 DHX37 FAM222B KDM8 DNAJC11 MYCBP TMEM108 PDP2 CAMK2A HOXD9 LARP4 RND2 PRR15L SNW1 NUTF2 DOCK5 TPRA1 TRABD2B ZNF347 GUCD1 ZEB2 AP3M2 DUSP1 IBA57 NLE1 HMGB2 IGFBP4 MED22 MAPK14 KCND3 SUV39H2 SKI PSMD12 CELSR1 SMAP2 MLPH LEPROTL1 SFN LONP1 VEGFB RNASE3 DAB1 PALM2AKAP2 PDE4C EXOC4 TK1 HEYL OXNAD1 LRFN3 MSRB3 CINP COMMD2 BRI3BP ASAP1 PACS1 ESYT2 ZNF512B CD274 PROX2 PANK1 GAB3 EDEM3 SCUBE1 C19orf12 PATE4 PFKFB4 HOXB6 ZNF711 RBPMS ZC3H14 CMBL KRI1 GSG1 PPIG PSEN1 BCAS4 BUB1 PRR14L LRRD1 FOSB BOLL HEATR1 RGMB VANGL2 MCTS1 EIF4A1 SYT11 NKX3-2 EMILIN1 ADGRD2 CCDC88C CLYBL RAB30 CPNE1 IGLL1 SULT1B1 STUM BTNL9 KCNJ5 CD300LB GPN2 PEX5L HYCC1 ANKFY1 SYNGR1 H2AJ TMEM179 TTC39B PABPC1 ESRP2 CCNJL AGBL4 RETSAT DBT CHRDL1 CRB2 TUFM NDNF CLDN19 N4BP1 DOCK8 WWP2 HRK RAB37 RBM19 SRSF12 SAP30BP SH3TC2 SPAG9 ITLN1 TNFRSF11B NR4A3 CCDC149 CNNM2 AMT CENPL IQCH HUNK SNX21 RNASEH2B FBN1 PRORP GNPDA1 NDUFA12 OPHN1 ANGEL1 FTL DENND2B STX6 LGSN ADM2 LRIG2 HSDL1 DIPK1C MYCL RTL6 CCL11 GPC4 MTMR3 PIGL PPTC7 KLF2 COPZ2 PTS MEGF8 RPA1 TMED2 KBTBD6 ERP44 TFCP2L1 GPX6 SERPINA4 ISOC2 WHAMM ABHD15 USP6 PLEKHG4B CDS1 LDAH POTEI NUP93 RLIM MAP3K3 DENND11 HEBP2 UPP2 LIFR LIX1L IGFBPL1 PPP6C ZSCAN16 MMS22L ENO2 ZNF354B MEIS2 LILRA1 RABIF PLA2R1 MYEF2 TSKU IKZF1 RAD9B ILF3 SVOP GPR173 HMCN1 P2RY8 LMX1A SLC2A9 SUSD6 SMIM12 TSTD2 CD28 MMAB LMCD1 TOR1AIP1 PRMT6 TMED4 GOLM1 BHLHA15 AMPD2 BOD1 ZNF275 ZNF793 KDM5B SH3PXD2A BAHD1 ANKRD28 CCR8 APLP2 ZNF708 CHRNE DIPK1B CXXC1 UCP2 TET2 ADGRG5 WNT9B SHISAL1 CCL24 DRC3 XK PIP4P2 ADAMTS2 MTMR12 FER LRRC15 HMGN5 CNP GTPBP4 SEL1L NAALAD2 ACHE IDH3G EBF4 DST TRIM2 PTPRE NRG4 ANKRD34C GALNT13 NECTIN1 CUEDC2 TFAP2E SORT1 SPSB1 CRACD PRPF40A NCKAP1 UQCR11 FBXO2 THRA IL11 ZNF207 RFC3 SUMF1 H4C14 TPD52 GDPD5 MEFV INKA2 BLOC1S3 PRKCI QSOX1 PRKAR1A PAX5 ZNF561 ANKEF1 CBX5 ARHGAP42 SDC4 TENM4 ITCH TRH PAK4 RNF41 BMERB1 GRK1 HNF4G PSMD1 SRCIN1 ERN2 RALY EPS8L3 ATG2A MKLN1 POLH FBXO32 SUMO1 GBP6 TAFA2 ZNF784 LTBP2 CD93 ZNF24 SHPK CNGA2 CHLSN TMCO1 LDHA MIGA2 TPBGL KLHL29 MICU3 RAB42 FAM20A ZNF850 CNR2 HSPA1B MAP7D1 C18orf32 PLGLB1 SRGAP1 MCC ASB2 SCAF4 SETD5 GALNT6 FKBP9 ENPP5 POU5F1B UCHL5 MUC17 KCNB1 AMIGO1 KRTAP5-8 IFITM10 SCML4 LYRM7 FEM1A VEGFA SH3PXD2B BAALC ATP2B1 PROP1 FSTL3 ATG5 SMYD1 PHC1 C2orf15 KCNA5 LAIR1 ZBTB25 DCAF4 CDK3 ADCYAP1R1 MLXIPL RNF20 UBA7 NPC1L1 SP110 GRAPL NUP62CL USP14 CTNNBL1 C11orf86 DYM SHISA4 ZNF791 UBQLNL C5AR2 SLAMF6 NUTM2D LMBR1L ADAMTSL1 CLDN18 SRRM4 BNIP5 DNAJB5 APRT WDR12 PTMS GALNT15 C4orf36 BCL9L AHCYL1 ZDHHC18 TBC1D16 AIG1 KDM5A PELI3 GPR180 PARP15 ADGRG2 SLC12A6 UNKL SLC39A4 UBE3B EVA1C SMIM21 PITPNC1 FXYD7 METTL22 PAPOLG TSSK6 LAMC2 GPR4 SPTLC1 IGLL5 DHTKD1 POU2F1 VN1R1 INTS3 KLF11 TMEM184B PLIN5 PPP1R12B LAMA4 KSR1 SURF2

Column: Supplementary_Data2.xlsx-Table_S6-Unnamed_6; Supplementary_Data7.xlsx-Table_S6-Unnamed_6
Caption: in lung cancer compared with normal tissue (cut-off criteria: P<0.05 and |logFC|≥1.2; Fig. 1A; **Table SI**)  Supporting Data
Genes (97): KIF26B PBK DLGAP5 PRR11 CTHRC1 CDCA3 LGSN NDC80 COL1A1 WDR72 NCAPG ZWINT SRD5A1 KIF11 COCH CEP55 SULF1 TOP2A MMP1 CD24 BUB1 AURKA GREM1 IGF2BP3 MAGEA6 SCG5 CCNB2 MCM4 NMU FOXM1 ADAMDEC1 TPX2 UBE2C ECT2 TOX3 CHEK1 HJURP ASCL1 CDC20 CCNB1 TRIP13 CENPF AKR1B10 GINS1 UBE2T DEPDC1 CDCA7 E2F8 UHRF1 MKI67 ANLN CDK1 HMGB3 SPINK1 ASPM FANCI MDK TYMS SLC2A1 NUSAP1 ATAD2 UCHL1 TTK GJB2 GINS2 HS6ST2 PCP4 PSAT1 NEK2 KIF14 MELK NUF2 KIF2C HMMR DNAJC12 KIF4A COL11A1 MAD2L1 MMP12 SPP1 FGB SYT13 RRM2 KIF15 KIF20A PRC1 COL10A1 CDKN3 PCLAF KISS1R BIRC5 DSP CXCL13 CCNA2 TUBB2B GPX2 BUB1B

Column: Supplementary_Data2.xlsx-Table_S7-Unnamed_6; Supplementary_Data8.xlsx-Table_S7-Unnamed_6
Caption: in lung cancer compared with normal tissue (cut-off criteria: P<0.05 and |logFC|≥1.2; Fig. 1A; **Table SI**)  Supporting Data
Genes (141): HJURP COL1A1 TOP2A SLC7A5 CCNE2 KIF11 CENPU SELENOI BIRC5 CCNB1 MELK CDCA3 ANLN CDKN3 SPC25 TUBB2B DEPDC1 SLC7A11 CDK1 CDCA5 FERMT1 TMPRSS4 COL11A1 TTK DLGAP5 PCLAF AKR1B10 MAP7D2 UHRF1 MAGEA12 SLC2A1 GJB2 UGT8 UCHL1 POSTN OIP5 SPRR1B COCH NEK2 CENPN BUB1B CCNB2 BUB1 MLLT11 CDCA2 TK1 MMP11 KNL1 TYMS ECT2 RAD51AP1 GJB6 PTTG1 PBK KIF14 UBE2T KIF26B SPAG5 TPX2 NMU AURKA MMP12 KRT6A DEPDC1B SPINK1 MCM10 PRR11 CCNA2 NUSAP1 SPP1 ERO1A RRM2 CTHRC1 SERPINB5 NDC80 CCN4 ADAM12 MCM4 ASPM KIF15 CDC6 E2F7 HELLS FOXM1 KIF4A BRIP1 GPX2 UBE2C SRD5A1 PRC1 SACK1D KIF18B ZWINT HS6ST2 DSP CHEK1 WDR72 THBS2 CENPE PCP4 MCM2 E2F8 FANCI KIF20A MND1 CENPF PSAT1 MAGEA6 CDC45 PRAME ZIC2 KISS1R GINS1 AURKB CDCA7 SCG5 NUF2 CST1 HMGB3 HMMR EZH2 EXO1 KIF23 ADAMDEC1 KIF2C GINS2 RMI2 MKI67 CDC20 SULF1 ATAD2 MAD2L1 COL10A1 PAICS CXCL13 IGF2BP3 NCAPG MMP1 GREM1 CEP55 GTSE1
